Paper: PMC10651852
Source: Rummagene, which extracts columns of genes from supplementary tables. Genes are given as human symbols even where the study used another organism, and not in the table's order.

Column: 41467_2023_43266_MOESM9_ESM.xlsx-ClinVar_terminal_exonic-gene
Caption: variants with altered polyadenylation activity (Fig. 7a, b, Supplementary Fig. 11a–f, and Supplementary Data **6**)  Supplementary Data 6
Genes (880): AAAS ABAT ABCA1 ABCA12 ABCA4 ABCB1 ABCD1 ABHD12B ABI1 ACADM ACADSB ACAT1 ACE ACTN2 ACTRT1 ACVR2B ADAMTS2 ADAMTSL2 ADAMTSL4 ADAR ADGRA3 ADNP AGL AGPS ALAD ALDH18A1 ALDH7A1 ALG11 ALG14 ALG6 ALPL ALS2 ALX4 AMACR AMER1 AMPD3 ANGPT2 ANGPTL8 ANK1 ANKH ANO5 ANTKMT ANTXR2 AP2S1 AP3B1 AP5Z1 APC APOB APOE APP ARFRP1 ARHGAP11A-SCG5 ARHGEF39 ARID1B ARL13B ARMS2 ARSA ARSB ASAH1 ASL ASXL3 ATM ATP13A2 ATP2A1 ATP2A2 ATP8B1 ATRIP AUH AVP AXIN2 B3GLCT BAAT BAG2 BAG3 BBS10 BBS4 BBS7 BCHE BCKDHA BCS1L BEX2 BIN1 BLK BMP4 BMPR1A BMPR1B BMPR2 BPNT2 BRCA1 BRCA2 BRIP1 BRWD3 BUB1B C19orf12 C1QC C4BPB C9orf72 CABP4 CACNA1B CACNA1H CACNA2D4 CACNB4 CALR3 CALU CAV1 CBARP CBL CCBE1 CCDC158 CCDC28B CCDC39 CCNA2 CCNE2 CCT5 CD19 CD2AP CD3E CDC73 CDCA7L CDH1 CDKN1B CDON CDT1 CEBPE CEP290 CEP41 CERKL CERS1 CETP CFAP126 CFAP300 CFAP418 CFHR3 CFHR5 CHCHD10 CHMP2B CHN1 CHRNA2 CLCC1 CLCN7 CLDN16 CLN5 CNGA1 CNGB1 CNGB3 CNNM2 CNPY3-GNMT CNTNAP2 COL10A1 COL11A1 COL18A1 COL1A1 COL1A2 COL4A2 COL5A1 COL9A1 COLQ COPB2 COQ2 COQ8A COQ9 CORO7-PAM16 COX10 COX7B CP CPAP CRB1 CRBN CRTAP CRYAB CRYBB2 CRYM CSNK2B CSPP1 CSRP3 CSTB CTF1 CTNNA3 CTNS CTRC CUL3 CUL4B CXCR4 CYB561D2 CYBB CYCS CYP11B1 CYP1B1 CYP4V2 DAAM2 DBT DCDC2 DCN DDC DDIT3 DDOST DDX41 DHCR24 DHCR7 DICER1 DKC1 DLX3 DMD DNAAF2 DNAH11 DNAH5 DNAL1 DNM1L DNMT1 DOLK DPAGT1 DPM1 DPM2 DPYD DPYS DSC2 DSG2 DSP DTHD1 DUSP6 DVL2 DYNC1H1 DYNC2H1 E2F8 EDAR EDNRB EEF2KMT EFCAB10 EFEMP1 EGR2 EHMT1 EIF2B5 EIF3J ELANE ELOVL4 ELP4 EMC1 EMC4 ENAM ENPP1 ENTPD7 EPCAM EPHA2 EPHB2 ERCC1 ERCC3 ERCC4 ERCC6 ERCC8 ESRRB EVC2 EXOSC3 EXT2 EYS EZH2 F7 F8 F9 FA2H FAH FAM20A FANCF FANCI FANCL FAS FASTKD2 FBN1 FBN2 FBP1 FBXL4 FBXO11 FBXO6 FBXW4 FECH FERMT1 FGB FGF12 FGF14 FGF8 FGFR1 FGFR2 FIG4 FIGLA FKBP10 FLAD1 FLNB FLVCR2 FMO3 FOXC1 FOXP1 FOXP2 FOXP3 FRAS1 FREM1 FREM2 FRMD7 FTL FTO FUS FYCO1 G6PC1 GAA GABRA1 GABRG2 GALC GALE GALNS GALNT3 GAMT GARS1 GATA2 GATAD1 GBE1 GDF1 GEMIN4 GFER GFM1 GFM2 GFPT1 GGACT GGCX GJA3 GJB6 GLA GLB1 GLDC GLE1 GLIS2 GLRB GLRX5 GLUL GM2A GNAT2 GNE GNMT GNRH1 GNRHR GNS GPC6 GPR179 GRIN2A GRIP1 GSN GTPBP2 HABP2 HADHA HAL HBA1 HBA2 HBB HEXA HEXB HGSNAT HLCS HOXA1 HPDL HPRT1 HPS5 HR HSPA1L HSPB1 HVCN1 IARS2 ICOS IFNGR1 IFT80 IGF1 IGF1R IGHMBP2 IL10RA IL12B IL17RA IL1RN IL2RA IL2RG IL33R IL7R IMPDH1 IMPG1 IMPG2 INCENP INF2 INS INSR IQCB1 IRAK3 IRF5 ITGA2 ITGA4 ITGA6 ITGB2 ITGBL1 ITK IYD JAG1 JAK2 JAK3 JUP KANSL1 KBTBD13 KCNA5 KCNE1 KCNE2 KCNJ10 KCNJ11 KCNJ13 KCNJ2 KCNQ1 KCNQ3 KCTD7 KHK KIF7 KIFC2 KIT KL KLHL3 KRAS LAMA2 LAMB1 LAMB2 LAMC2 LARS2 LBR LCA5 LDHA LDLR LEMD3 LEPR LGALS8 LHB LHX4 LIFR LIG4 LINS1 LIPA LIPT1 LMAN1 LMNB1 LOXHD1 LPIN2 LPL LRAT LRIT3 LRP2 LRPPRC LRRK2 LTBP2 LYPD3 LYPLA2 MAK MALT1 MANBA MAP3K15 MAPT MARS2 MASTL MAT2A MATN3 MATR3 MBL2 MC1R MC2R MCAM MCCC2 MCEE MCFD2 MCM4 MCOLN1 MECP2 MED17 MEFV MEGF10 MET MFN2 MFSD8 MGAT2 MINK1 MITF MKKS MKRN2 MLH1 MLH3 MMAB MMACHC MMP2 MMUT MOCS1 MOCS2 MOG MOGS MPL MSH6 MSTN MTAP MTMR2 MTR MTRR MTTP MUTYH MYBPC3 MYEF2 MYH2 MYH3 MYH9 MYLK MYLK2 MYO3A MYO5B MYO6 MYOZ2 NAA10 NAGLU NBEAL2 NCF2 NDP NDUFS2 NDUFS3 NDUFS4 NEB NEFL NF1 NF2 NFKBIA NFU1 NICN1 NIPA1 NIPBL NKX2-1 NLRP3 NLRP4 NOC2L NODAL NOL9 NOP56 NPHP3 NPHS1 NR2F2 NR3C1 NR3C2 NR4A2 NRAS NRXN1 NSD1 NSUN2 NUP93 NYX ODAD2 OPA1 OSGIN2 OSTM1 OTULIN OXA1L P2RY11 PAFAH1B1 PAH PALLD PAM16 PANX1 PAX4 PAX6 PAX8 PC PCCA PCDH15 PCNT PCSK1 PCSK9 PDCD10 PDE4D PDE6A PDE6B PDE6G PDE6H PDGFRA PDHB PDHX PEPD PEX12 PEX13 PEX14 PEX2 PEX26 PEX3 PEX6 PEX7 PHKB PHOX2B PIEZO1 PIGW PIKFYVE PKD1 PKD2 PKIG PKP2 PLA2G6 PLAA PLAU PLCB1 PLEC PLOD1 PMP22 PMS2 PNKP PNP PNPLA2 PNPLA6 POLG2 POLH POLR3A POU1F1 POU3F4 PPAN PPAN-P2RY11 PPIB PPID PPM1D PRDM9 PRELP PRICKLE2 PRKAG2 PRKCSH PRKN PRKRA PRM2 PROC PROM1 PROS1 PRSS23 PRX PSAP PSAT1 PSEN1 PTEN PYROXD1 RAB18 RAB23 RAB27A RAB33B RAB39B RAB3GAP2 RAD50 RAD51C RAG1 RAG2 RAX RBM20 RD3 RDH5 RECQL4 RER1 REST RFX5 RFX6 RFXAP RIMS1 RIPK4 RLIG1 RMDN2 RMI1 RNASEH2C RNF135 RNF167 RNF17 ROBO2 ROBO3 RP1 RPGR RPL21 RPL35A RPS19 RPS23 RRM2B RXYLT1 RYR2 SACS SALL4 SAMD9 SAMD9L SAMHD1 SASH1 SAV1 SBDS SC5D SCG5 SCN1A SCN2A SCN4A SCN4B SCN9A SCNN1A SDCCAG8 SDHC SDHD SEC23B SELENOO SEMA3E SEPSECS SERPINA7 SERPINC1 SF3B6 SFTPB SGCB SGCD SGCG SH2D1A SH3BP2 SH3TC2 SHISA5 SI SIM2 SIX1 SLC12A3 SLC12A6 SLC17A5 SLC17A8 SLC19A2 SLC1A1 SLC1A3 SLC20A2 SLC25A12 SLC25A18 SLC25A20 SLC25A22 SLC25A4 SLC26A2 SLC26A4 SLC2A10 SLC33A1 SLC45A2 SLC46A1 SLC5A1 SLC5A5 SLC6A20 SLC7A10 SMAD3 SMAD4 SMAD9 SMARCAL1 SMARCB1 SMC1A SMC3 SMPX SNAPC5 SNCA SNRNP200 SNX17 SNX22 SOD1 SOS1 SOX10 SP110 SPART SPAST SPINK5 SPR SPRED1 SPTA1 SPTLC1 SPTLC2 SRCAP SRD5A3 SRP72 SSR4 ST3GAL5 STAT1 STAT3 STIL STK11 STRA6 STUB1 STX11 STX16 STXBP1 SUFU SYCP3 SYNJ1 TAP1 TAT TBCE TBCK TBX5 TCOF1 TDRD7 TELO2 TESK2 TFAP2B TGFB2 TGFBR1 TGM5 THAP1 THPO THRB TICRR TIMP3 TLDC2 TMEM107 TMEM121B TMEM237 TMEM50B TMEM70 TMPO TMTC3 TNNI3 TNNT2 TNXB TOPORS TOR1A TP53 TP53BP1 TP53RK TP63 TPR TRAPPC2 TREX1 TRIO TRMT10B TRPM1 TSC1 TSC2 TSEN54 TSPAN12 TTC21B TTPA TUBA1A TUBG1 TUFM TUSC3 TYR TYROBP UBE3A UGT1A1 UGT1A10 UGT1A3 UGT1A4 UGT1A5 UGT1A6 UGT1A7 UGT1A8 UGT1A9 UMPS UNC119 UNG UNKL UROD USH1C USP9X UTP14C UTP4 VANGL1 VAPB VCL VHL VIM VMA21 VPS13B VPS35 VRK2 VSX2 WAC WDR35 WDR36 WDR72 WHRN WIPI1 WNK1 WRN XIAP XPNPEP3 YARS1 ZBTB17 ZFP57 ZFPM2 ZFYVE27 ZIC2 ZNF276 ZNF292 ZNF469 ZNF513 ZNF711 ZNF804B

Column: 41467_2023_43266_MOESM9_ESM.xlsx-ClinVar_intronic-gene
Caption: variants with altered polyadenylation activity (Fig. 7a, b, Supplementary Fig. 11a–f, and Supplementary Data **6**)  Supplementary Data 6
Genes (402): A2ML1 ABCA3 ABCA4 ABCB1 ABCB11 ABHD5 ACADM ADAM17 ADAMTSL3 ADGRG6 ADGRV1 AFG3L2 AGPS AK2 ALDH18A1 ALDH5A1 ALG13 ALG8 ALK ALMS1 AMPD1 ANAPC15 ANK2 ANKRD26 ANO3 ANO5 AP4E1 APC ARFGEF2 ARHGAP24 ARID1B ARL6 ASAH1 ASPM ATF6 ATM ATP2C1 ATP7A ATRX AUH B3GALNT2 BARD1 BBS7 BBS9 BCKDHB BFSP1 BLTP1 BMPR2 BRAF BRCA1 BRCA2 BRIP1 BUB1B C11orf65 C2CD3 CACNA1E CACNB2 CASD1 CASP10 CASP8 CASR CBL CCN6 CD36 CD55 CDH23 CDKL5 CENPE CEP104 CFHR1 CFTR CHD7 CHEK2 CHRNA2 CIT CNTN4 COG5 COG6 COL11A1 COL12A1 COL19A1 COL4A1 COL4A3 COL4A4 COL5A1 COL5A2 COL6A1 COL6A3 CPLANE1 CPOX CPS1 CRB1 CRYGB CSPP1 CTNND2 CTR9 CTSC CUBN CYLD CYP26B1 CYP27B1 DCLRE1C DIAPH3 DMD DNAAF1 DNAH11 DNAH17 DNAH5 DNAH8 DNASE1L3 DNM1L DNMT1 DRAM2 DST DYNC1H1 DYNC2H1 DYSF EFEMP2 EGLN1 ELAC2 ELOVL4 ELP2 EP300 EPG5 ERBIN EVC EXOSC3 EYA1 EYS F11 FAM161A FAN1 FANCA FANCC FANCD2 FANCI FANCL FANCM FAS FAT2 FAT4 FBN1 FBXL3 FGFR1 FH FIG4 FKTN FLCN FLT3 FMN1 FRMD7 FTL FUCA1 GABRG3 GALC GALM GARS1 GATA2 GATA5 GATAD2B GCH1 GCK GNB4 GOSR2 GPC6 GRHL3 GRIN2B GYS2 HCFC1 HGSNAT HNF1B HPGD HPS3 HSD17B4 HUWE1 HYCC1 IL10RA IL6ST IL7R INF2 INSR IRAK1BP1 ITGA6 ITGB2 JAM3 KARS1 KAT2B KAT6A KCNE1 KCNMA1 KIAA0586 KIDINS220 KIF21A KLF10 KMT2A KRAS LAMA2 LAMA4 LARS1 LDHA LIPA LIPN LMF1 LMNA LOC112694756 LRP2 LRRC37A2 LYST MARVELD2 MATN3 MATR3 MAX MCFD2 MCPH1 MECOM MEGF10 MFF MKKS MMADHC MPC1 MRE11 MSH2 MSH3 MSH6 MSMO1 MTAP MTMR10 MTPAP MYO5A MYO6 MYOCD MYOM1 MYOZ2 NAA15 NBAS NBN NDUFA10 NDUFA11 NDUFAF6 NEB NEBL NEK1 NEXN NF1 NF2 NIPBL NOTCH1 NRXN1 NT5C2 NT5DC1 NUBPL NUP93 NUS1 OBSL1 OFD1 OPA1 OPA3 OTOGL PCBD1 PCDH15 PCK1 PCSK1 PDE11A PDE1C PDGFRA PDHX PDZD7 PEX13 PEX5 PEX6 PHKB PI4KA PIEZO1 PIGG PIK3CA PKHD1 PLIN1 PLOD2 PLS1 PMS2 PNPT1 POLE POMT1 POMT2 POP1 POT1 PREPL PRKAR1A PRKDC PRKN PSEN2 PTEN PTPRQ RAB3GAP1 RAD21 RAD50 RAD51C RBFOX1 RDX RECQL RELN RETREG1 RIF1 RIMS1 RINT1 RIPOR2 RIPPLY2 RIT1 RNASEH1 RNASEH2B ROBO2 ROR2 RPGR RPGRIP1 RPL36A-HNRNPH2 RSPH4A RUNX1 RYR2 SBF2 SCLT1 SCN11A SCN1A SCN3A SDHB SEMA3A SETX SGCA SH3PXD2B SLC12A3 SLC12A6 SLC19A2 SLC1A1 SLC25A32 SLC26A3 SLC30A10 SLC33A1 SLC35A3 SLC41A2 SLC6A2 SLC6A5 SLMAP SMARCA4 SMC3 SMCHD1 SNCAIP SOS2 SP110 SPAG1 SPATA7 SPEF2 SPG11 SPG21 SPINK5 SRP72 STAT3 SUMF1 SYNE1 SYNE2 SZT2 TARDBP TCF12 TECPR2 TEP1 TFG TG TGFBR1 TGFBR2 TMEM126A TOR1AIP1 TPK1 TPM1 TPM2 TPM3 TRDN TRPM4 TSEN2 TSPAN1 TTN TTR TUBA1A UBE3A UBR1 UNC80 UQCRB USH2A USP9X UTRN VAPB VIPAS39 VPS13A VPS13B VPS13C VPS33A VRK1 WASHC5 WDR35 WDR41 WHRN WRN XPO1 YARS2 ZNF91

Column: 41467_2023_43266_MOESM9_ESM.xlsx-UKBB_terminal_exonic-gene
Caption: variants with altered polyadenylation activity (Fig. 7a, b, Supplementary Fig. 11a–f, and Supplementary Data **6**)  Supplementary Data 6
Genes (902): A4GNT ABCA10 ABCB10 ABHD14A ABHD17A ACACB ACO1 ACOXL ACSF3 ACTR10 ACTR2 ACVR2A ADAM12 ADAMTS2 ADCY3 ADCY9 ADH4 ADIPOQ ADNP2 ADRA2B AGFG1 AGO2 AGPAT3 AGPS AHNAK2 AKAP19 AKIRIN1 AKT2 AKTIP ALOX5 ALX4 AMIGO1 AMZ2 ANAPC1 ANGPT2 ANKLE2 ANKRA2 ANKRD16 ANKRD40CL ANKRD6 AOC1 AP1S1 APOC2 APOE APOF APOL6 ARHGAP42 ARHGEF38 ARL11 ARL14EP ARL15 ARL17B ARL2BP ARPC5 ARPP19 ARSJ ASAP3 ASB8 ASGR1 ASIC5 ASL ATG16L1 ATG4B ATOH7 ATP5F1A ATP5F1B ATP8B1 ATXN1L ATXN3 AVP AVPR1A B3GLCT B4GALNT3 BAG1 BAHCC1 BAIAP2L1 BANF1 BANP BAZ1A BBS10 BBS5 BCAS1 BCL6B BCL9 BHMT2 BIRC6 BMP5 BMP6 BMP8A BMPR1B BMPR2 BNIP1 BORA BRD3 BRI3BP BTBD2 BTD BUD31 C12orf75 C18orf32 C1QL1 C1orf53 C5orf46 CACFD1 CACNA1A CACNA1I CACUL1 CALCOCO1 CALML4 CAMK2A CAMK4 CAPS CAPZA2 CARF CASP7 CASR CBARP CBL CCBE1 CCDC13 CCDC154 CCDC158 CCDC169 CCDC170 CCDC175 CCDC184 CCDC28B CCDC71L CCDC85C CCDC88B CCDC93 CCDC9B CCND3 CCNT2 CD151 CD209 CD300LB CD34 CDC42BPG CDC7 CDIPT CDK9 CELA2A CENPC CEP120 CEP126 CEP170B CEP41 CEP55 CERS5 CERS6 CETP CGGBP1 CHD3 CHURC1 CIMIP2C CISD2 CLDN20 CLDN23 CLDN3 CLEC18C CLSTN3 CMC2 CNBD1 CNNM2 CNOT6L CNOT8 CNPY3-GNMT CNR2 COCH COG5 CORO7 CPSF2 CPXM2 CRACD CRBN CRCP CREB1 CREBRF CRELD2 CSH1 CSK CSNK2A2IP CSRP3 CSTF3 CTBP2 CTIF CTNNA1 CTSS CWC25 CWC27 CXXC4 CYB5B CYP2C18 CYP4F2 CYP4F8 CYP7A1 DAGLB DAPL1 DCAF10 DCBLD2 DDX21 DEAF1 DENND4C DEPDC7 DHX38 DIS3L DLG5 DLK1 DNAH11 DNAH7 DNAL1 DOC2A DUSP19 DUSP5 DUSP6 DYNC1H1 EBLN2 EEIG1 EFL1 EHD1 EIF3M EIF4A1 EIF4B EIF4E EIF5 ELL ELP4 EMC2 EME1 EML6 ENAH ENGASE ENO3 ENPP4 ENTHD1 ENTPD2 ENTPD7 EPCIP EPN1 ERCC2 ERCC3 ETAA1 EXOC3L2 EXOC8 EXOSC6 EYA3 FADS2 FAM13A FAM227A FAM237A FASLG FAT2 FBLIM1 FBXL17 FBXL4 FBXO21 FBXO22 FBXO28 FBXO31 FBXO7 FCF1 FECH FFAR4 FGD6 FGF10 FGF21 FGF5 FHIP2B FIG4 FIP1L1 FLT3LG FMN1 FNIP1 FOXE1 FPGS FRMD5 FRZB FSTL4 FTSJ3 FYCO1 FZR1 GAB2 GABPB1 GALC GATB GCM2 GET4 GFPT2 GGACT GGCX GGT5 GHDC GIMAP7 GIN1 GIPC2 GK5 GLCE GLRX GNB2 GNMT GOLGA5 GPAA1 GPBP1L1 GPR155 GPR35 GPR37 GPX8 GSC2 GSK3B GSTO2 GTPBP2 HBD HDAC9 HEPACAM2 HERC3 HEXIM2 HIF1AN HIPK3 HIPK4 HMGB1 HNF4G HNRNPAB HNRNPDL HNRNPR HOXA11 HOXB4 HR HRK HSBP1L1 ICE2 IFITM1 IFNB1 IFT38 IFT54 IGBP1C IGF2 IGFLR1 IL22RA1 IL24 IL33 IL7R INS-IGF2 INTS8 IRAK1BP1 IRF5 ISL1 ITCH ITGA1 ITM2B JAG1 JPH2 KANSL1 KCNH5 KCNJ14 KCNT1 KCTD11 KCTD16 KCTD6 KDM1A KDM6B KIAA0753 KIF14 KISS1R KLF2 KLHDC7B KLHL23 KLHL24 KMT5A KNCN KRCC1 KRT1 KRT28 KRTAP3-3 KRTCAP2 KYNU L3MBTL1 LACTBL1 LAIR1 LAX1 LBH LCMT2 LHB LHFPL3 LIMD2 LIMS1 LIN28B LINGO2 LIPT2 LLPH LONRF2 LPCAT1 LPGAT1 LPL LRBA LRRC4 LRRC8C LUM LVRN LYNX1-SLURP2 LYRM2 MACF1 MAFF MAN1A2 MANBA MAP1A MAP1LC3B2 MAP4 MAPKAPK3 MAPKBP1 MARCHF5 MARCHF8 MARK2 MBD4 MBOAT7 MCFD2 MECOM MED22 MED24 MED28 MED4 MET MGP MIEF1 MIER1 MIPOL1 MIX23 MKRN2OS MN1 MORC1 MRI1 MRPL24 MRPL28 MRPS12 MRPS33 MS4A10 MS4A7 MSL2 MT1F MT1G MTHFD2L MTMR12 MUC17 MVB12A MYLK MYO1F MYO5A MYO9A MYPN MYT1 MZF1 NALCN NATD1 NCLN NCOA3 NCOA7 NCOR1 NDOR1 NDUFB1 NELFA NF2 NFE2L3 NHEJ1 NHERF2 NICN1 NLRC3 NMI NOC3L NOL9 NOXA1 NOXO1 NPIPB2 NPNT NPPB NR3C1 NREP NTAQ1 NUP160 NUP37 NUP43 NUP50 NUP85 ODAD2 OLA1 OPRD1 OR10H5 OR10K2 OR1C1 OR2AG1 OR2AT4 OR2C3 OR51E1 OR52E6 OR6C75 OR8J3 OR9Q2 OSCAR OTULIN P3R3URF-PIK3R3 PA2G4 PAM PANX1 PAPLN PAPOLA PAPOLG PAQR8 PARP11 PASK PCDHB14 PCDHGA1 PCDHGA10 PCDHGA11 PCDHGA12 PCDHGA2 PCDHGA3 PCDHGA4 PCDHGA5 PCDHGA6 PCDHGA7 PCDHGA8 PCDHGA9 PCDHGB1 PCDHGB2 PCDHGB3 PCDHGB4 PCDHGB5 PCDHGB6 PCDHGB7 PCDHGC3 PCDHGC4 PCDHGC5 PCSK7 PDE7B PDHX PDLIM5 PER1 PEX12 PEX6 PGM2L1 PGS1 PHC3 PHF21B PHLDB3 PHOSPHO2-KLHL23 PIAS1 PICALM PIEZO1 PIGN PIGU PIK3R3 PKD1 PKIG PKN2 PLCB1 PLD1 PLD4 PLEKHA1 PLEKHJ1 PLIN3 PLPPR1 PLXDC1 PLXNB2 PLXND1 PMPCB PNPLA8 PNRC1 POLI POLR1B POLR2A POLR2L POLR3G POLRMT POT1 PPIA PPIH PPIP5K2 PPM1F PPM1K PPM1N PPP1R15A PPP1R16A PPP2R3C PPP2R5E PPP3CA PPP4C PPP4R2 PRDM12 PRELP PREP PRKAG2 PSMC2 PSMD12 PSMD6 PTEN PTGFRN PTHLH PTPRC PUM2 PXK PYCR2 QRICH2 QRSL1 R3HDML RAB11A RAB2B RAB34 RAB40C RABEP1 RAC3 RAD51 RALB RAPH1 RBBP6 RBL1 RBM18 RBM4 RBM6 RCBTB1 RCHY1 RCN3 REEP5 REL REPIN1 RFPL4B RFTN1 RFX5 RFX6 RIIAD1 RMI2 RMND1 RNASEH2C RNF139 RNF169 RNF217 RNH1 RORA RP1 RPAP3 RPEL1 RPL17-C18orf32 RPL22L1 RPRD2 RPS27L RPUSD1 RRAGA RRM2B RSRC2 RTKN2 RTL1 RUNX1T1 S100A14 SAXO2 SBNO1 SCAF11 SCD5 SCGB1A1 SCT SEC24A SEC62 SELENOP SERPINA2 SERPINB12 SERPINB9 SETD9 SETDB2 SFTPA1 SGIP1 SGPP1 SGTA SH3GL3 SH3TC2 SHISA5 SHISAL2A SHMT1 SKIL SLC14A1 SLC15A2 SLC1A2 SLC20A2 SLC25A16 SLC25A20 SLC2A12 SLC2A14 SLC2A4RG SLC30A10 SLC30A3 SLC35E2B SLC35E3 SLC35F5 SLC37A1 SLC38A1 SLC38A4 SLC39A10 SLC4A1 SLC50A1 SLC51A SLC60A1 SLC61A1 SLC8A2 SLCO1B1 SLMAP SLURP2 SMAD2 SMAD3 SMAGP SMARCA5 SMARCB1 SMARCD3 SMIM10L1 SMIM38 SMURF1 SMYD4 SNF8 SNIP1 SNTB2 SNX10 SNX16 SNX20 SNX24 SOAT1 SOWAHA SOWAHB SOX6 SP110 SP8 SPATC1L SPDYE5 SPIN1 SPINK5 SPINK9 SPPL2B SPPL3 SPRED1 SPRING1 SPRYD4 SPTBN1 SRP19 SRRT SRSF8 SSTR5 ST3GAL1 ST8SIA1 STAG3 STAP2 STIP1 STK11 STK17B STK24 STK35 STRA6 STX16 STXBP1 SUDS3 SULT2B1 SUN1 SUPT5H SUPV3L1 SYNGR2 SYNGR3 SYT14 TAF7 TAFA4 TAL1 TANK TBC1D22B TBCC TBK1 TCOF1 TEFM TEX261 TEX47 TFCP2L1 TGFB1 THAP5 THAP9 THOC1 TICRR TIGAR TIMM13 TIPRL TLCD2 TLCD3B TLR6 TM7SF3 TMBIM4 TMC8 TMEM106B TMEM121B TMEM160 TMEM235 TMEM255B TMEM259 TMEM38B TMEM63B TMEM82 TMOD2 TMPRSS9 TMUB1 TNFRSF11A TNFRSF17 TNIP2 TOMM40L TONSL TP53 TRA2B TRARG1 TRIM4 TRIP6 TRIR TRMO TRMT10A TRUB2 TSC2 TSLIG3C TTC31 TTPA TTPAL TUBG2 TUBGCP4 TXN U2SURP UBAP2 UBE2J2 UBE2Q1 UBP1 UBQLNL UBR5 UBTD2 UGT3A1 UPF1 UQCRH UQCRQ UROC1 USHBP1 USP14 USP3 USP35 USP45 USP5 UTP4 UTS2 VAPB VEPH1 VGF VGLL3 VKORC1L1 VMO1 VPS13B WARS1 WDR12 WDR31 WDR33 WDR47 WFDC12 WFDC3 WHRN WIPF2 WIPI1 WNK1 WNT9A XDH XPO6 YRDC YWHAE ZBTB37 ZC3H13 ZDHHC1 ZFAT ZFP14 ZFP36L1 ZGPAT ZIC2 ZNF146 ZNF211 ZNF24 ZNF251 ZNF260 ZNF280B ZNF292 ZNF329 ZNF354A ZNF354C ZNF441 ZNF445 ZNF470 ZNF471 ZNF501 ZNF551 ZNF569 ZNF608 ZNF618 ZNF701 ZNF721 ZNF75A ZNF777 ZNF790 ZNF793 ZNF831 ZNF853 ZNHIT2 ZSWIM7 ZYG11B

Column: 41467_2023_43266_MOESM9_ESM.xlsx-UKBB_intronic-gene
Caption: variants with altered polyadenylation activity (Fig. 7a, b, Supplementary Fig. 11a–f, and Supplementary Data **6**)  Supplementary Data 6
Genes (905): A4GALT AAK1 ABCA6 ABCB4 ABCB5 ABCC1 ABCC4 ABCC9 ABHD3 ABR ACOXL ACTR3C ACVR2A ACYP2 ADAM17 ADAMTS17 ADARB1 ADCK1 ADCY9 ADGRL4 ADH1C ADH5 ADH6 ADIPOR1 ADK AFAP1L1 AFF1 AFG1L AFP AGPAT3 AGTPBP1 AHCY AHRR AK9 AKAP13 ALDH6A1 ALDOB ALG9 ALK ANK1 ANKDD1B ANKLE2 ANKRD12 ANKRD27 ANKRD6 ANKS1B ANO1 ANO2 APIP APOBEC2 ARAP2 ARHGAP24 ARHGEF12 ARHGEF18 ARHGEF38 ARHGEF7 ARID1B ARL15 ARL17B ARMH4 ARNT ARSG ASAP1 ASB3 ASTN2 ATF6 ATG7 ATM ATP8B1 ATP9A ATP9B AUH AUTS2 AXIN2 B3GLCT B4GALT1 BAIAP2 BAIAP2L2 BANP BARD1 BAZ1A BBS1 BBS7 BCAR3 BCAS3 BEND3 BICC1 BIRC6 BNC2 BNIP2 BRSK2 C10orf88 C11orf65 C12orf42 C12orf76 C16orf46 C3orf85 C8orf44-SGK3 CAB39L CABP7 CADPS2 CALCRL CALN1 CAMKMT CAMTA1 CAPG CAPN2 CASP10 CASP9 CASR CATSPERE CATSPERG CAV1 CBFA2T3 CBLB CC2D2B CCDC171 CCDC178 CCDC18 CCDC190 CCDC34 CCDC57 CCDC6 CCDC66 CCDC7 CCDC91 CCN3 CCT4 CD2AP CD36 CD46 CD59 CDC20B CDCA2 CDH19 CDH4 CDH7 CDK14 CDK6 CDKAL1 CELA2B CELF2 CENPK CEP128 CEP250 CEP63 CEP72 CEP76 CEP83 CFAP36 CFAP58 CHCT1 CHD7 CHD9 CHID1 CHN1 CIMAP1D CIRSR CKAP5 CLASP2 CLHC1 CLOCK CMIP CNOT6 CNTN4 CNTRL COA1 COG5 COG6 COL4A4 COL5A2 COMMD6 COP1 COPS2 COPZ1 CORO2A CORO7-PAM16 CPLANE1 CPT1A CREM CRISPLD1 CRLS1 CRTC3 CRX CRYGN CSMD1 CST3 CTBP2 CTDSPL2 CTNNA3 CUBN CUL9 CUX2 CWC27 CYFIP2 CYP2C8 CYREN DAB1 DAD1 DCAF1 DCAF17 DCAF5 DCC DDX59 DEAF1 DEFB131B DENND1A DENND4A DET1 DGKB DGKH DHX35 DHX36 DIP2C DLEU7 DLG2 DMC1 DMXL2 DNAAF9 DNAH12 DNAH14 DNAH17 DNAH7 DNAH8 DNAI4 DNAJA4 DNM3 DOCK10 DPP10 DPT DST DUS3L DYM DYNC1I2 ECD EEF1AKMT3 EEIG2 EFCAB14 EFCAB5 EGF EHBP1 EHD1 EHF EIF4G3 ELFN1 ELFN2 ELP5 EML6 EMSY ENAH EPHX1 EPS15L1 ERAP1 ERAP2 ERI1 ETS2 ETV5 EVI2A EXOC4 EYA2 EYA3 FAM13A FAM227A FAM91A1 FARP1 FASTKD1 FAT1 FAT4 FBLN7 FBXL17 FBXL20 FBXO22 FBXO34 FBXO36 FBXO7 FCHO2 FEM1B FGD3 FGF2 FGF5 FHIT FLT1 FLT3 FMC1-LUC7L2 FMN1 FMO3 FNBP1 FNDC1 FNDC3B FOCAD FOSL2 FOXN3 FOXP2 FREM1 FRY FSTL5 GAB2 GABBR2 GABRG3 GAL3ST4 GAN GAS2L3 GATAD2A GBF1 GCH1 GCLM GCNT2 GGACT GIGYF2 GIT2 GLB1L3 GLCE GLI3 GLIS3 GLRX5 GMDS GMEB2 GNA11 GOLPH3 GON4L GPATCH1 GPR39 GRIK4 GRIP1 GRK4 GRM8 HAP1 HBS1L HDAC9 HEATR1 HELLS HERC1 HHAT HIF1AN HIVEP1 HIVEP3 HLCS HNRNPH3 HORMAD2 HPCAL4 HS1BP3 HSF1 HTR4 HTT IFT88 IGF1R IGF2 IKBKB IKZF1 IL16 ILDR2 INA INS-IGF2 INSR INTS12 IPMK IPPK IREB2 ITGA1 ITGA2 ITGA4 ITGA9 ITPK1 ITPKB JAM3 JMJD1C KANK1 KANSL1 KAT2B KAT6A KAZN KCNB2 KCNK3 KCNQ4 KCTD7 KDM2A KDM4B KIDINS220 KIF14 KIF16B KIF1B KIF20B KIF24 KIF27 KIT KLF13 KLF17 KLF3 KLHL1 KLHL11 KLHL12 KLRC1 KLRC4-KLRK1 KLRG1 KPNA1 KPNA4 KPNB1 KRABD3 KREMEN1 LAMA2 LAMC1 LARS2 LCORL LDB3 LEKR1 LEPROTL1 LHPP LIN52 LMX1B LOXHD1 LPGAT1 LRCH1 LRMDA LRRC8C LRRFIP2 LUC7L2 LY75 LY75-CD302 LYN LYPD5 MACROD2 MAGI1 MAK MAML1 MAML2 MANBA MAP4 MAPK14 MAPKAP1 MARCHF7 MARCHF8 MARCO MASP2 MAST4 MATN3 MAU2 MBD5 MCC MCM3AP MCOLN2 MEIOB MEIS1 METTL9 MGAT1 MIB1 MICAL3 MIGA1 MINK1 MIPOL1 MKRN2OS MLLT3 MMADHC MON2 MPPED1 MREG MS4A6E MSANTD3-TMEFF1 MSRA MTCL1 MTG2 MTUS2 MTX2 MYH10 MYH7B MYL12A MYO1B MYPN MYT1 NAA40 NALF1 NCK1 NCKAP1 NCOA2 NCOA6 NCOR1 NDUFAF2 NEK7 NFASC NFATC2 NFX1 NID2 NINL NKAIN3 NKIRAS1 NME7 NOTCH1 NOVA1 NPIPB2 NQO2 NR1D2 NR5A2 NRCAM NRG1 NRG4 NRXN1 NRXN3 NT5C2 NTAN1 NTAQ1 NTRK3 NUB1 NUBPL ODR4 OGFOD3 OLA1 ONECUT1 OPA3 OPRM1 OR10H3 OR2A14 OR51E1 OR6C4 OR9Q1 ORMDL1 OSBPL2 P2RX5 P2RY14 P4HA3 PAFAH1B1 PAK1 PAM PAM16 PANK4 PAPOLA PAQR9 PARD3 PARD3B PARP6 PARP9 PCBP2 PCCB PCDHA1 PCDHA2 PCDHA3 PCDHA4 PCED1B PCLAF PCM1 PCMTD2 PDE1A PDE3A PDE4B PDE7A PDGFB PDK1 PDZD2 PEAK1 PEX11G PEX5 PHACTR1 PHF11 PHF2 PHLPP1 PHTF1 PI4KA PIBF1 PICALM PID1 PIK3C2B PINX1 PITPNM2 PKD2L2 PLB1 PLCB4 PLCE1 PLCL1 PLCL2 PLEK PLEKHA5 PLEKHA7 PLEKHA8 PLEKHM3 PNPT1 POLI POLR1C POU2AF1 PPFIBP1 PPL PPM1E PPM1G PPP1R1C PPP2R2A PPP2R3A PPP2R5C PPP3CA PRC1 PRDM16 PRKAA2 PRKAG2 PRKAR1B PRKCQ PRMT7 PRMT8 PROX1 PRR16 PRRC2C PRTG PRUNE2 PSIP1 PSMB1 PSMG2 PTCHD4 PTGR2 PTK2 PTK7 PTPDC1 PTPRC PTPRZ1 PUM2 PXDNL QKI QPRT QRICH1 RABGAP1L RAD50 RAI1 RANBP17 RAPGEF1 RAPGEF2 RAPGEFL1 RARB RASIP1 RBM33 RBM34 RBM44 RBMS2 RC3H2 RDX RELCH RERG REV3L REXO4 RFPL1 RGMB RGS3 RIC1 RIMS2 RIN3 RIPOR1 RIT1 RMDN2 RMND5A RNF11 RNF32 RNF4 RSBN1 RSL1D1 RTP4 RUNX1 SALL1 SAMSN1 SARS2 SATB2 SBF2 SCAMP1 SCFD2 SCN1A SCN3A SCTR SDCBP SDF4 SDHAF3 SDHD SEC22A SEC23IP SEMA3D SEMA3E SENP7 SETDB2-PHF11 SFMBT1 SGCZ SGIP1 SGK1 SGK2 SGMS1 SGO1 SGTA SH3PXD2A SH3PXD2B SHANK2 SHARPIN SHCBP1 SHQ1 SIM2 SLC17A5 SLC22A16 SLC22A23 SLC22A3 SLC23A2 SLC25A29 SLC25A32 SLC35A3 SLC38A1 SLC43A1 SLC45A4 SLC47A1 SLC4A7 SLC66A1 SLC6A12 SLC6A4 SLC7A11 SLC7A6 SLCO1C1 SLCO6A1 SLFN12 SLMAP SMAD2 SMAD6 SMC6 SMYD1 SNRPA1 SNX16 SNX19 SOBP SORBS1 SORCS3 SOX6 SP100 SPAG16 SPAG17 SPATA9 SPINK8 SPRED2 SPTBN1 SRBD1 SRPK2 ST3GAL3 ST7L ST8SIA1 STAB1 STAG1 STARD13 STEAP2 STIM2 STK11 STK33 STK39 STXBP5 SUCLA2 SULT1A1 SYNE1 SYT14 SYT9 SYTL2 SYTL3 TAAR5 TAF5L TAFA2 TAFA4 TANC1 TANGO6 TAOK1 TARDBP TBC1D16 TBC1D22A TBCA TBCD TBCEL TBCEL-TECTA TBCK TBL1XR1 TBX15 TCEA2 TCF12 TCF4 TDRD10 TDRD5 TEKT5 TEX2 TEX264 TFDP2 TG THADA THAP3 TIA1 TICRR TIMP4 TLK2 TLR6 TMEFF1 TMEM116 TMEM131L TMEM161B TMEM39A TMPO TNFAIP8 TNFRSF10A TNFRSF10C TNIK TNKS TNS1 TOP3A TOPORS TPM1 TPPP TPR TRA2A TRAF2 TRDMT1 TRERF1 TRIM11 TRIM37 TRIP4 TRMT10A TRNT1 TROAP TRPA1 TRPC6 TRPC7 TRRAP TSHZ2 TSNAX TSPAN13 TSPO TTC1 TTC13 TTC39C TTLL11 TXNDC16 U2AF1 UBA6 UBE2E2 UBE2G2 UBE2J2 UBE3B UBE3C UBR3 UBR5 UFL1 UGT1A10 UGT1A6 UGT1A7 UGT1A8 UGT1A9 ULK4 UNC13C UNC5C UQCC1 USP10 USP24 USP32 USP37 USP47 USP50 VDAC1 VEGFC VGLL4 VMP1 VPS13C VPS29 VRK1 WASHC4 WDR48 WDR72 WFDC8 WIF1 WLS WNK1 WNT7A WRN WTAP WWOX XKR4 XKR6 XKR9 XPC XPO4 XRCC5 XYLB YAF2 YIPF4 ZBTB1 ZBTB16 ZBTB25 ZBTB37 ZBTB41 ZBTB46 ZBTB5 ZBTB7A ZC3H13 ZC3H6 ZC3H8 ZCCHC14 ZDBF2 ZDHHC14 ZFHX3 ZKSCAN5 ZMIZ1 ZMYND8 ZNF211 ZNF217 ZNF236 ZNF318 ZNF345 ZNF423 ZNF436 ZNF462 ZNF487 ZNF568 ZNF589 ZNF609 ZNF718 ZNF774 ZNF793 ZNF844

Column: 41467_2023_43266_MOESM9_ESM.xlsx-GWAS_terminal_exonic-gene
Caption: variants with altered polyadenylation activity (Fig. 7a, b, Supplementary Fig. 11a–f, and Supplementary Data **6**)  Supplementary Data 6
Genes (71): APCS APOC1 ARL2BP ATP8B1 BCAS1 CAMKMT CD63 CDC42BPB CETP CYP26B1 DDA1 DENND4C DENND6A EXOC3L2 EXOSC5 F5 FMN1 GLDC GPR156 GTPBP2 HBZ HDGFL2 HEXIM2 HLA-G ICA1L IGFLR1 IL13 IRF5 KLF2 KMT5A LPL LTBP2 LUM MACF1 MARCHF8 MBOAT7 MDFI MED24 MIEF1 MPRIP NAPA NCLN NCR3 NHERF2 NINJ1 NR3C1 PA2G4 PLEKHA1 POLH RALB RHOG SIRPA SLC26A2 SLC50A1 SMAD3 SOWAHA TAL1 TAS2R38 TBCD THAP9 TMEM213 TP53 TRPM1 UBE2Q1 UBTD2 URB2 UROC1 ZDHHC2 ZHX3 ZNF251 ZNF292

Column: 41467_2023_43266_MOESM9_ESM.xlsx-GWAS_intronic-gene
Caption: variants with altered polyadenylation activity (Fig. 7a, b, Supplementary Fig. 11a–f, and Supplementary Data **6**)  Supplementary Data 6
Genes (89): ABCA1 ABCB4 ABTB3 ANGPT2 ARHGAP24 ARHGAP28 ARHGEF7 ARID1B ATRNL1 AXIN2 BBS7 BEND3 BICC1 BLTP3A CABP7 CALCRL CAPN2 CASP10 CDH4 CERS4 COG6 CPNE4 CREB5 CUEDC1 CUX2 DNAH14 DPT DYRK1A FADS2 FCHO2 GNG7 GPM6B GYPA HAUS6 HDAC9 ITPK1 LAMB1 LAMC2 LHPP LRCH1 LY75 LY75-CD302 MAP4 MCF2L2 MUC16 MYRFL NCOA6 NPY2R NREP NT5DC3 NTAN1 PAG1 PALM2AKAP2 PELI1 PIP4K2A POLR2H PPARD PRUNE2 PTPRD QTGAL RASA2 RASAL2 RBM20 RELCH REST RNASE4 ROBO2 RUNX2 SEMA3F SGK2 SPATA9 SRGAP3 ST8SIA6 TBX18 TCEA2 TCF20 THADA TRIM39 TRIM39-RPP21 UGT1A10 UGT1A6 UGT1A7 UGT1A8 UGT1A9 UHRF1 USP37 WDR72 ZBTB1 ZNF385B
